Paper: PMC13309635
Source: Rummagene, which extracts columns of genes from supplementary tables. Genes are given as human symbols even where the study used another organism, and not in the table's order.

Column: sj-xlsx-1-cix-10.1177_11769351261460625.xlsx-GBM-Unnamed_0; sj-xlsx-1-cix-10.1177_11769351261460625.xlsx-GBM-gene_short_name; sj-xlsx-1-cix-10.1177_11769351261460625.xlsx-GBM-Unnamed_0; sj-xlsx-1-cix-10.1177_11769351261460625.xlsx-GBM-gene_short_name
Genes (682): A2M ABCC3 ABRACL ACADVL ACAT1 ACP5 ACTB ACTG1 ACTN1 ACYP2 ADAMTS4 ADCYAP1R1 ADD3 ADI1 AEBP1 AGT AHCYL1 AHCYL2 AHNAK AKAP12 AKAP13 ALDOC ANGPTL4 ANKRD6 ANXA2 AP1B1 AP1S2 APLNR APOE APP APPL2 AQP1 AQP4 ARG2 ARHGAP24 ARID5A ARL6IP5 ARMCX3 ASAH1 ASIP ASTN2 ATF3 ATP1A2 ATP1B1 ATP1B2 ATP1B3 ATP2B4 ATP5F1E ATP5MC3 ATP5MK ATP6V0E1 ATP6V1D ATP6V1F ATP6V1G1 ATRNL1 AZGP1 B2M B4GALNT1 BBLN BCAN BDH2 BEX3 BEX4 BHLHE41 BRI3 BST2 BTG1 BTG2 C11orf96 C14orf132 C1QL1 C1R C1S C1orf122 C2 C3 CA14 CA9 CADPS CALM1 CAMK2B CAV1 CCL2 CCN1 CCND2 CCNG2 CCNL1 CCT6A CD24 CD276 CD44 CD47 CD63 CD74 CD81 CD83 CDK4 CDK6 CDKN2A CDS2 CEBPD CFB CFL1 CHCHD1 CHCHD2 CHI3L1 CHI3L2 CHL1 CHPT1 CKB CKS2 CLTA CLU CNN3 COL6A1 COL6A2 CORO1C COX5B COX6A1 COX6C COX7A2 COX7B COX7C COX8A COXFA4 CP CPE CPEB4 CPNE2 CRYAB CRYBG3 CRYGS CSDC2 CSPG5 CSRP2 CST3 CTDSP2 CTPS1 CTSA CTSB CTSH CX3CL1 CXCL14 CXCL2 CXCL3 CXCL8 CYCS CYSTM1 DAAM2 DAB2 DAPL1 DBI DCLK1 DCN DCT DCXR DDIT4 DDR1 DDX5 DLG5 DNAJA1 DNAJB1 DNM3 DOCK11 DPYSL2 DUSP1 ECM1 EEF1A1 EEF1AKMT3 EFEMP1 EFNA1 EGFR EGR1 EGR2 EIF1 ELOA2 ELOVL2 EMP1 ENO1 ENO2 ENPP5 EPB41L1 EPHB1 ETV1 F13A1 FABP3 FABP5 FABP7 FADS2 FAM107A FAM171B FAM177B FAM20C FAU FBLN5 FBXO32 FGFR3 FLNA FN1 FNIP2 FOS FOSB FOSL2 FTH1 FTL FXYD6 GABBR2 GADD45B GADD45G GALNT1 GALNT10 GALNT15 GAP43 GAPDH GAS2L1 GATM GBP1 GBP2 GDF11 GEM GFAP GJA1 GJC1 GLMP GLRX GLUL GNG7 GNPDA1 GPC1 GPNMB GPR137B GPR158 GPR37L1 GPX3 GRN GSN GSTO1 GSTP1 GTF2F2 H3-3B HACD3 HAP1 HEXB HIBADH HIPK2 HKDC1 HLA-A HLA-B HLA-C HLA-DPA1 HLA-DQA1 HLA-DRA HLA-DRB1 HLA-DRB5 HLA-E HMGA2 HMGN3 HNRNPDL HOPX HOXA10 HOXA11 HP HSD17B14 HSPA1A HSPA1B HSPA6 HSPB1 HSPB8 ID2 ID3 ID4 IFI16 IFI27L2 IFI6 IFITM3 IGFBP2 IGFBP3 IGFBP5 IGFBP7 IL32 ILK INAFM1 IQSEC2 IRF1 ISG15 ITM2B ITM2C ITPKB JAK1 JUN JUNB JUND KANK2 KCNJ10 KCNN3 KCNQ2 KCTD12 KIAA1549 KLF6 KNG1 LAMP5 LANCL2 LAPTM4A LDHA LEFTY2 LFNG LGALS1 LGALS3 LGI2 LOX LPL LRIG1 LRRC8A LRRTM1 LSAMP LTF LZTS2 MAF MAGED2 MAN1C1 MAP1A MAP1B MAP2K5 MARCKS MARCKSL1 MCL1 MDK MDM2 MERTK METTL1 MFF MGAT5 MGLL MGP MGST1 MID1IP1 MISP MLC1 MLLT11 MMP14 MORF4L1 MREG MRPS17 MT-ATP6 MT-CO1 MT-CO2 MT-CO3 MT-CYB MT-ND1 MT-ND2 MT-ND3 MT-ND4 MT-ND5 MT1E MT1G MT1M MT1X MT2A MT3 MXD1 MXD4 MXI1 MYADM MYCN MYL6 MYL9 MYLIP MYLK NAGK NAMPT NAV2 NDP NDRG1 NDRG2 NDRG4 NDUFA8 NDUFB2 NES NFASC NFE2L1 NFKBIA NFKBIZ NIBAN2 NICOL1 NINJ1 NIPSNAP2 NKAIN4 NMB NNMT NOS2 NPB NPC2 NR0B1 NR2F1 NRP2 NT5C2 NTRK2 NUDT14 NUDT4 NUMA1 OCIAD2 OLFML3 OLIG1 OMG OS9 P2RX7 PAPLN PAQR8 PARK7 PBX1 PCSK1N PCSK2 PDE4DIP PDE8B PDPN PEA15 PEBP1 PFKFB2 PFN2 PGK1 PGM2L1 PHKG1 PHYHIPL PIK3IP1 PIK3R3 PKM PLA2G2A PLAAT4 PLCD1 PLEKHA5 PLEKHH1 PLEKHM1 PLEKHO1 PLN PLP1 PLPP1 PLPPR1 PLTP PMP2 PNISR PNRC1 POLE4 POLR2J3 PON2 POSTN PPA1 PPDPF PPIA PPIB PRDX1 PRSS23 PRUNE2 PSAP PSPH PTGDS PTMA PTMS PTN PTPRZ1 PTX3 PYGL RAB27A RAB33A RAB7A RACK1 RAMP1 RAMP2 RASA4 RASA4B RASD1 RASSF2 RASSF4 RDH10 RGCC RGS2 RHOBTB3 RND2 RNF115 RPH3A RPL10 RPL11 RPL12 RPL13 RPL13A RPL14 RPL15 RPL18A RPL19 RPL21 RPL22L1 RPL23 RPL23A RPL26 RPL27 RPL27A RPL28 RPL29 RPL3 RPL30 RPL31 RPL32 RPL34 RPL35 RPL35A RPL36 RPL37 RPL37A RPL38 RPL39 RPL41 RPL8 RPL9 RPLP0 RPLP1 RPLP2 RPS11 RPS12 RPS13 RPS14 RPS15A RPS16 RPS17 RPS18 RPS19 RPS2 RPS20 RPS21 RPS23 RPS24 RPS25 RPS27 RPS27A RPS29 RPS3 RPS3A RPS5 RPS6 RPS8 RPSA RRAGD RTL8C RTN1 S100A10 S100A11 S100A16 S100A4 S100A6 S100B SAA1 SAA2 SAA4 SAT1 SCARB2 SCD5 SCG2 SCGB1D2 SCN11A SCPEP1 SCRG1 SDCBP SEC61G SERF2 SERINC5 SERPING1 SESN3 SGCD SH3BGR SH3PXD2B SLC11A2 SLC25A29 SLC2A1 SLC2A3 SLC39A14 SLC39A8 SLC44A1 SLC5A3 SLC7A8 SLPI SMIM29 SMOX SMYD3 SNAP25 SNX10 SOCS2 SOCS3 SOD1 SOD2 SOX4 SOX9 SPARC SPARCL1 SPG21 SPOCD1 SPOCK1 SPTAN1 SQSTM1 SRI SRP14 SRRM3 STAT1 STK17B STMN1 STRIP2 STX3 SUB1 SUGP2 SULF1 SUMF2 SUSD5 SYT2 SYTL4 TAGLN TAP1 TBX3 TCEAL9 TCIM THBS1 THNSL2 THOC5 TIMP1 TIMP2 TIMP3 TMEM14C TMEM158 TMEM176B TMEM229B TMPRSS5 TMSB10 TMSB4X TMT1B TNC TNFAIP2 TNFAIP3 TNIK TOMM7 TP53I3 TPM1 TPP1 TPT1 TRIM63 TRIO TSC22D1 TSC22D3 TSC22D4 TSFM TSPAN31 TTYH1 TUBA1A TUBA1B TUBB TUBB4B TXNIP UBB UBC UBE2H UCHL1 UPP1 UQCC5 UQCRQ USH1C USP54 VAT1 VCAM1 VCAN VEGFA VIM VIPR2 VMP1 VOPP1 WARS1 WBP1L WTAP XPNPEP1 YPEL4 YWHAE ZFAND5 ZFP36 ZFP36L1 ZFP36L2 ZIC1 ZNF106 ZYX

Column: sj-xlsx-1-cix-10.1177_11769351261460625.xlsx-Rec-Unnamed_0; sj-xlsx-1-cix-10.1177_11769351261460625.xlsx-Rec-gene_short_name; sj-xlsx-1-cix-10.1177_11769351261460625.xlsx-Rec-Unnamed_0; sj-xlsx-1-cix-10.1177_11769351261460625.xlsx-Rec-gene_short_name
Genes (232): A2M ACTA2 ACTB ACTN1 ADM AEBP1 AK4 ALDOC APLN APLNR APOE APP AQP1 AQP4 ASPH ATP1A1 ATP1A2 ATP1B1 ATP2B1 AVIL B2M BCAN BTG2 C11orf96 C1R C1S C3 CA12 CA3 CADM3 CCN1 CCN2 CD44 CD63 CD72 CD81 CDK4 CDKN1A CDKN2A CFAP144 CFH CHI3L1 CHRNA1 CKB CLU CNN3 COL14A1 COL23A1 COL6A1 COLGALT2 COX20 CP CPE CRYAB CST3 CTDSP2 CTSA DBI DCLK2 DCN DDR1 DNAJB1 DNAJC30 DTNA DUSP1 EEF1A1 EEF1AKMT3 EEF2 EFEMP1 EGFR EGR1 EMP1 F3 FADS2 FAM107A FAM78B FBLN5 FLNA FN1 FOS FOSB FTH1 FTL GAB1 GADD45A GADD45B GALNT15 GAPDH GBA2 GBP1 GDF15 GEM GFAP GJA1 GLIPR1 GLUL GNAS GPC1 GPM6B H2AC19 H2AC6 H2BC12 H2BC21 HLA-B HLA-C HP HPR HSPA1A HSPA1B HSPB6 HSPB8 ID1 ID3 ID4 IER2 IFI6 IFITM3 IGFBP2 IGFBP5 IGFBP7 INPP4B ITM2B ITM2C JUN JUNB JUND LANCL2 LGALS3 LRIG1 LRIG3 LRRC55 LY6H MAFB MAN1C1 MAOB MARCKSL1 MASP1 METTL1 MGP MISP MOXD1 MSMP MT1A MT1E MT1G MT1X MT2A MT3 MYBPC1 NABP1 NAMPT NCAN NFASC NFIA NFKBIA NKAIN3 NNMT NPNT NUDT4 OLFM2 OLIG1 PALMD PBXIP1 PDE8B POSTN PPIA PTMA PTN RACK1 RCAN1 RCAN2 RDH10 RGP1 RGS2 RHOB RPL10 RPL13 RPL13A RPL18 RPL18A RPL23A RPL26 RPL28 RPL32 RPL35 RPL36 RPL37 RPL37A RPL38 RPL39 RPL41 RPL7A RPLP2 RPS11 RPS15 RPS16 RPS18 RPS19 RPS2 RPS26 RPS5 S100A6 SCG2 SEC61G SERPINI1 SLC16A7 SLPI SMARCA5 SOD2 SPARCL1 SPOCD1 SPON2 SQSTM1 SRPX TAGLN TAGLN2 TCIM TIMP1 TIMP3 TMSB10 TNC TPD52L1 TPM2 TSC22D4 TSFM TSPAN31 TTYH1 USP38 VEGFA VIM ZFP36 ZFP36L2
